Paper: PMC2756526
Gene lists read by software from the paper's tables and supplementary files (Rummagene). Names were converted to human gene symbols, whatever the organism studied; row order is not kept.

Column: v1.xml-Table_1-mRNAtargets
Genes (7): ICAM1 SIRT1 GAPDH HPRT1 YWHAZ IL6 BMP2
